Source: Rummagene, which extracts columns of genes from supplementary tables. Genes are given as human symbols even where the study used another organism, and not in the table's order.

Genes (7): CFTR, EGF, PKD1, PKD1L3, PKD2, PKHD1, TSC2
Column: IRNF_41_1655453.nxml--Gene
Caption: the Eastern Province of Saudi Arabia. Patient demographic and clinical characteristics are provided in **Table 1**  Clinical Characteristics and sequencing results in Saudi ADPKD patientsPKD1---PKD2EGFPKD1L3CFTRPKHD1TSC2

Paper: PMC6735335
